Paper: PMC13592768
Source: Rummagene, which extracts columns of genes from supplementary tables. Genes are given as human symbols even where the study used another organism, and not in the table's order.

Column: v1.xml-Table_1-Gene_name
Genes (28): ACTC1 AHCY AKAP9 ALDH2 APOB CAT CCL16 CD44 CFL1 CLU CPS1 CTSZ DNAJC13 FGA GLUD1 GP1BA GPX1 H2BC15 LTF PCYOX1 PPIA PRDX2 PYGL SEBOX SHBG TFRC TLN1 TUBB1
